Paper: PMC10903092
Source: Rummagene, which extracts columns of genes from supplementary tables. Genes are given as human symbols even where the study used another organism, and not in the table's order.

Column: mmc1.docx-0-Gene
Genes (5): GAPDH, GRIN2B, IL6, SCN10A, TRPM8
